Source: Rummagene, which extracts columns of genes from supplementary tables. Genes are given as human symbols even where the study used another organism, and not in the table's order.

Genes (1941): ABHD16A, LMNB1, PRKDC, PSME2, PRCP, RCN2, CNIH4, PRSS3, METAP2, XIRP1, DNAJB4, CYFIP1, TRIM25, PVALB, LRRC2, LAMA5, RAN, GLTP, FERMT2, ALDH16A1, EIF3I, ECPAS, SRPRB, MT-CYB, ADHFE1, PPP3CA, NDUFAF2, SLC25A5, MYH10, ATP6V1B2, MYOZ2, ARG1, CHMP6, LAMB1, PCYOX1, PNP, OSBP, CDSN, TRAP1, IVD, PTMA, MRPS11, DAD1, CACNA2D1, RALA, RPL13A, PDLIM1, VDAC2, TPSB2, MYH3, KHSRP, DNAJB2, GPC1, TIMM8A, EIF6, HBA1, CAPZA1, PRMT1, GAPDH, FKBP2, ATP2A2, CREG1, CILP, APRT, SNX5, VAMP3, CISD1, HSPB3, MYOCD, DHRS7C, SRL, RPL15, ZNF512, EIF4G1, GRB2, CA2, APPL1, ANKRD2, LTF, CALR, TIMM10, RBMX, TAF15, PLIN2, SERPINC1, SEC31A, IMPA2, MRPL58, ARCN1, HP1BP3, ELOB, RAC1, EEF2, VTN, ACSM5, UBQLN2, NAXE, AKR1B1, SEC22B, SERBP1, RPS16, STIP1, NPEPL1, MLH3, TRIM28, CPNE3, MRPS30, BCKDHA, RPL6, HTRA2, HNRNPH3, SLC25A42, DDAH1, G3BP1, LARS1, ECM1, NDUFA2, NUCB1, CKMT2, SND1, SNRPE, NAMPT, MCM2, NDUFS3, DTNA, RUVBL2, COPA, TXNDC17, HLA-DRB1, STRAP, SART3, ECI1, SNAP29, EIF3H, COQ6, CYCS, RAB6A, ATP1B4, RPL31, S100A10, H6PD, ERLIN2, A2M, SDHA, NRDC, NOSIP, FGG, PTRHD1, ALDOA, HOMER1, ERP44, TGM2, C8A, H1-10, TMEM109, ARF1, NCSTN, CMC1, ALPK3, RPS9, ZW10, H4C1, HACD1, NDUFC1, MYLK2, SYNRG, DHX9, ECSIT, SERPINB1, RPL7A, TOLLIP, UBAC1, TAGLN2, RRAD, MAP1LC3B2, HSDL2, NPLOC4, YWHAQ, AZGP1, ANXA7, ELOC, ATP5PO, PSMD12, RPS8, ESD, BRCC3, COX7A1, MRPL19, CLPP, FILIP1, DCUN1D1, EIF3C, HSD17B4, PTGES2, TST, MT-CO3, MEMO1, HMGCS2, ERMP1, ILF2, AP1B1, RHOT1, HSPA8, ANP32A, EEF1D, RPS6KA3, ETFB, EIF4G2, JSRP1, LONP1, KRT17, OPA1, TALDO1, PSMD2, SF1, COA1, PDK2, CAPRIN1, PIGK, LIMCH1, NDUFA12, IPO5, RRAS, TOMM20, RTN4, KRT6B, FLG, PTGES3, NLRX1, SNRPD3, SEL1L3, RPL13, BDH1, DCTN3, UQCRC2, PSMD7, ENO2, SF3B2, IDH3A, CLASP2, RPL18, DLD, RPL27A, PARP1, UQCR10, HSPB6, H4C4, COL1A1, PFDN6, QDPR, LRRC47, TFRC, CTSB, PPP1R12B, COX5A, KGD4, MTHFD1, CCT6A, EIF5, HMGB1, UQCRB, MYH9, ACACB, ATIC, MDH2, ABCE1, AP2A1, CES2, PPIA, COBL, MPC2, GSTO1, TPM4, CASQ1, GUSB, CAPZA2, EFTUD2, COA7, SERPINA4, ACSS1, KLHL31, ATP5MK, SPEG, HBB, TBL1Y, GSTK1, RPLP1, VPS13C, HLA-A, VPS25, MRPS31, PACSIN3, COMT, DNM2, CD38, KRT5, CUL1, NDUFB9, RER1, ATP5PB, EIF5A, GSTP1, TBC1D17, STXBP3, ACTR1A, PPP6R3, PPP1R3A, RPL5, RPS17, DEFA1, COL18A1, RPL17, SERPIND1, TUBB4A, FLG2, SCFD1, SNU13, TXNL1, SLIRP, CENPF, LAMTOR3, NDUFA3, PPL, DERA, PDHB, EIF3J, ADK, PSMA1, RPS28, SPTB, SRSF1, SSR1, HYI, RAPH1, RPS15, CDH13, MRPL46, ALDH1B1, ALDOC, DPYSL3, TOMM70, LCN1, CAPN3, GOT1, PDHA1, ITGA7, DCN, DUSP3, PSMA6, ATAD1, LETM1, MRPL44, RABEP1, MRPL13, PMPCB, IDH3B, S100A1, NDUFV3, NDUFB4, RUSF1, SERPINA3, C6orf136, APOA2, MYH7, RPN2, HINT2, C4BPA, TIMM50, NDUFAF4, DIABLO, RPS4X, MPO, UQCRFS1, NAGK, MAPK14, RETREG1, TBC1D15, POTEE, CTTN, OGN, PROB1, SCARB2, RASA4, EIF3L, UQCRC1, EIF4A2, AGPS, NME1, GHITM, SLC25A3, RASIP1, ATP1B1, BLMH, ENO1, SCP2, PSME3, POLG, NRAP, BAG6, CRAT, TPI1, KPNA4, NUDT5, MB, CLTC, RPS6, RACK1, ITGA1, YBX1, DHODH, FDPS, RABGEF1, HUWE1, KIF1C, RMDN1, MYBPC1, RPL3, AAMDC, LACTB, CAPN1, TXNRD1, MAT2A, SPR, ETFA, FHL1, MRPL12, ATRN, CRYAB, CYB5R3, PCNP, KRT10, PKM, YWHAZ, CRIP2, TCAP, MRPS23, NDUFB10, RPL28, MYH1, MAOA, GSN, RPL4, NDUFA13, PSMD13, SLC16A3, GPD2, PFN1, DENR, VPS35L, ABHD10, KLHL40, SLC25A24, FIS1, SELENBP1, PPP3R1, MYO18B, G3BP2, PDCD6IP, RAP1A, MRPS18B, PANK4, MAT2B, CUL5, TMLHE, SERPINB3, TMX1, STARD5, COPS3, JPH2, ERH, FH, GET3, GNG12, FYCO1, CYB5B, IARS1, PYGM, SH3BGRL3, LGALSL, ACOT9, NDUFB11, LYRM7, GC, MAOB, ALDH9A1, CUL3, MT-CO1, RPS20, RPS13, S100A16, PLGRKT, NARS1, HACL2, CYB5A, OCIAD1, XPNPEP1, STOM, ACAA1, S100A9, EIF2B3, MICU1, HSPG2, ATP5PF, DES, TTN, SLC16A1, CLU, NUCLEOLIN, SYPL2, COQ7, COPG1, LAP3, AKR7A2, CSTA, KPNA3, TPM2, FUCA1, PGP, COL6A1, SNTA1, MYOM1, ACADS, PPM1A, ACOT13, SHMT2, H2AC21, CHMP4B, PRKACA, KRT6A, USP28, HNRNPR, UTRN, DCD, VCL, H4C9, VTI1A, RPL26L1, TOMM40, ACOX1, FLNB, PDIA4, RPS27L, RAB1B, CHID1, ACYP2, PDAP1, RPS19, DYNLT1, FAM120A, HBG1, CAPN2, IPO7, WDR1, NGRN, MCU, NDUFV1, ANXA5, EZR, YARS2, MIMS2, FAM162A, HNRNPD, GPX4, PSMA7, MT-ND3, SURF1, UGDH, RPL23, LSM3, DCTN4, PYGL, ACAD8, PON2, PURA, RPSA, GPX1, SARS2, MYH8, EIF3K, GNB2, LSS, PITHD1, EEF1A1, DMAC2L, NDUFAB1, CACNG1, MRPS25, ATAD3A, BTF3L4, ZYX, DMAC1, COQ10A, HSPB1, PITRM1, OSBPL6, LUM, YWHAH, PRRC2A, CLINT1, CKM, PNPLA6, PDPR, CTSG, HNRNPF, KPNB1, SLMAP, HBA2, JPH1, ACTB, APOC3, CALML5, LAMP1, DBT, HIBADH, EIF3A, MTDH, SCO1, RYR1, GPAT3, DRG1, OBSCN, DDX39B, AIFM1, BCAP31, DYNC1LI2, AVEN, XPO1, CLIP1, S100A7, NDUFV2, HSPA4, CTSH, UQCRH, PLG, SIRT2, AARSD1, PEA15, ALDH4A1, DNAAF5, MTX2, RPS27A, CANX, FTH1, ERP29, NIPSNAP3B, ACTN2, EIF3F, HSPD1, BABAM2, PSMB7, CKAP4, SLC25A4, PSMC6, CTNNB1, TMOD4, EPM2A, S100A8, PDCD5, ME2, BKGD, NDRG2, PRKCSH, RO60, GCN1, SDHB, OGDH, UPF1, CCDC88C, RPS25, COX6C, MLEC, MYL9, GOSR2, PA2G4, MYL4, IQGAP1, STAC3, USP14, RPL14, TIMM9, HBD, STX8, ESYT2, EEF1G, GATAD2B, CALU, NDUFS5, RPS7, SYNE2, HSPH1, HYOU1, ANXA3, TPD52, SUB1, NDUFA5, RPS23, FABP3, TGFBI, SLC25A6, TMX4, SLC37A4, COPE, ABRA, PPP1R7, BCKDHB, NME2, CASQ2, TOM1, GPS1, MYG1, NID1, ARPC3, CCDC47, ALAD, CDNF, THEM6, PSMC4, SPARC, NOL6, BCO2, LAMB2, FOXK1, ATP5PD, EIF4E, APOA1, ECI2, IGFN1, EPHX1, RUVBL1, CSRP3, SYNC, VCP, AHSG, SGCD, DSTN, LGALS3, COX7C, AARS1, OPTN, CCT4, BIN1, EPRS1, NUBPL, PFKM, YWHAE, ARPC5L, EML2, MRPL4, IMPDH2, EEF1B2, INTU, RPL23A, DPP3, UBTF, CFH, MYL6B, MICU2, IMMT, LTA4H, TACO1, TPT1, NDUFB8, RPL10A, LAMC1, ATP5MJ, YBX3, VAPB, SAMM50, NDUFS4, FUNDC2, H1-0, TMX3, MICOS13, SFPQ, GIGYF2, PHKG1, LRRC14B, JCHAIN, SF3B3, TWF2, SFXN1, TECR, AKAP13, TLN2, NDUFA1, LGALS1, FKBP4, DBI, PLS3, RHOA, MYH7B, PGAM1, NAPRT, PCCB, AGPAT3, TNXB, CAPNS1, GANAB, FBP2, NDUFA11, BAG2, KRT9, PPP2R1A, PTCD3, DNAJC5, RCN1, PODXL, H4C14, NUTF2, CARNS1, AHCY, PSMA3, ANXA4, CARHSP1, PCBP2, GRSF1, PDIA3, H2AC8, SEC24C, TYMP, TMED10, HDHD5, PEBP1, TUBB2A, ABRAXAS2, PEPD, RPS10, CAVIN2, TRIM54, EHD4, FAU, DARS2, GLO1, COPS4, ISCA2, ECHS1, BROX, NCLN, UBA1, ARPC5, VARS1, CCT8, COQ9, EEA1, ABCB7, PPP1CB, U2AF2, CLIC1, SUCLA2, MIF, LCP1, CAP1, ANK3, STAT1, PLN, DHRS7B, LRPPRC, CD44, FABP4, RAP2C, L2HGDH, SUN2, HECTD1, ITIH1, WDR37, UFM1, TKT, UQCC3, RBM19, HNRNPL, H2AZ1, APMAP, MYPN, ADSS1, ACO1, HP, GPD1L, NES, NDUFS7, CLUH, HNRNPDL, SLC22A25, FLNC, TUBB2B, FHL3, RPS29, DNM1L, HAGH, DDX17, PCMT1, MT-ND1, ASS1, DBNL, FBL, GDI2, S100A12, APOB, CD99L2, HINT1, HNRNPH1, PNPT1, OXCT1, MYH2, EIF4H, TNNI1, HSPB2, ZC3H15, NDUFAF6, RILP, MMAB, PSMA2, OLA1, ALDH1L1, CCT3, EIF4B, BCKDK, MYH13, TUBA4A, HLA-C, FBN1, SH3BGR, ANK1, MYL6, CMYA5, SRP14, TF, PRDX1, MAN2B1, PDIA6, EIF3E, HEBP2, MTX1, PMVK, PFDN4, PRDX2, RDH13, LANCL1, HSPA5, NAPA, CAMK2B, SNTB2, COL6A3, MTAP, CHCHD10, FUBP1, BCAM, KTN1, ATP6V1F, ATP6V1E1, PGD, TRIM72, SLC25A20, ACTN3, HSPE1, CLPB, TACC2, APOO, CSNK2A1, LMO7, GLRX, RTN4IP1, FGFR1OP2, ENDOD1, RNF170, EIF1AY, CST3, NRBP1, DAG1, CRKL, TPP2, H2AC4, PSMA5, FLII, RAB12, AP1M1, TIMM13, UCHL3, BANF1, TMX2, DYNLL2, C1QBP, GLRX3, BACC1, PSAP, SYMPK, FECH, TUBB4B, PCBD1, PGK1, EIF5B, CBR1, MYOT, APOOL, TMEM126A, TRIP10, PGLS, NAP1L1, NDUFA8, CLNS1A, RAB11B, RPS3, GNPDA1, RPL8, PHKB, MYH6, SF3B1, SHOC2, MYO18A, ATL2, AKT1S1, ERO1A, LDHB, TRIM21, ATP5F1B, SSB, GORASP2, NDUFAF3, H4C5, RPL7, PSMC5, EIF3G, FBLN5, NAPG, HNRNPK, PABPC4, NDUFA9, RPS26, RPL3L, VWA8, SBDS, CMBL, MUSTN1, CALD1, NDUFA6, HSP90AB1, TMED7, PSMB8, DNAJA3, ORM1, DNAJB11, BZW2, PIP, CACNA1S, LAMP2, UBAP2L, ERAP1, SMC1A, PMPCA, ELAVL1, CENPV, HNRNPA1, PFDN2, PRKAA2, USO1, PRPSAP2, LAMA4, DHRS7, AKR1A1, NDUFB6, MYH15, COL1A2, ANK2, RAB21, ATP1A2, SAR1B, VPS26A, TIMM21, RPL9, RDH14, GSTM2, HARS1, SMPX, APEH, FN1, S100A6, HSP90AA1, MYBPC2, IDH2, EIF2B5, MAPK1, EMC1, CSNK2B, S100A4, RAB7A, GCC2, MAPRE1, ACTR2, TMEM43, UGGT1, SPG7, HECTD3, CTSC, MYL3, SDHC, COPS6, NT5C2, DNASE2B, AK2, FLOT1, MYH4, CASP14, AFG3L2, RALY, ARF6, ME1, DNAJB1, PLIN5, FGB, ATP5MG, PPP2R2A, HADHA, DGLUCY, SH3GLB1, CEP162, ASPN, SGCB, CSTB, PRPS1, AHCYL2, TNNC2, SGCA, GOT2, NGLY1, USP24, SNRPB, LASP1, TPR, PREP, TPD52L2, MYL2, PLCD4, UBE2V2, MATR3, ADSL, COL4A2, DYNC1H1, ITGB1, TNNI2, DNAH7, H3-3A, CHCHD3, MAN2C1, RAB5A, XIRP2, ORM2, GPHN, CYB5R1, MAPT, PIN4, PSMB1, VPS37C, GART, HLA-DRA, EPDR1, SNAP23, USP47, CPA3, OXSR1, SGTA, BCL2L13, PHKA1, ALDH2, PSPC1, STOML2, GSTM3, HPX, TXN, H2BC12, CACNB1, DARS1, ETFDH, SYNPO, MTCH2, PRKAR2A, CTNNA1, RPL22, CKB, PPP2CB, NOL3, RPL30, GADD45GIP1, TSLIG3A, HNRNPA2B1, RPS14, NPEPPS, CUL4A, VTA1, COPS5, H2AC20, MYOM3, FLOT2, ECH1, H4C3, KSR2, MECR, ACTR10, PSMC3, CMPK1, DDX1, PARK7, FKBP3, CSE1L, CD36, RARS1, MYO1C, CAVIN4, HNRNPM, CDK5, MT-ATP6, HK1, VAMP5, YARS1, CIRBP, MT-ND5, SAR1A, P4HB, NDUFS1, PGM3, TBC1D4, TXLNB, ABTB1, RPL10, ANXA1, PLIN3, RAB24, MCCC1, MRPS27, RPN1, LMOD3, ALDH6A1, CAND1, TTR, A1BG, PRPF6, PRKG1, RNF123, RPL27, MVP, MYO1D, ACAA2, AHNAK, LARP4, ADPRHL1, GPI, RDX, PPT1, RPL38, LEMD2, ACSL1, PRMT5, PDLIM5, CA4, HSD17B10, RPS2, PSME1, CD9, CAT, ACBD3, BAX, GDE1, LAMTOR5, ASAH1, RPL11, FTL, SYNGR1, MACROH2A1, DPYSL2, KLC1, AK1, MSI2, SLC1A4, HSPA2, ANXA6, RPL21, EEF1A2, DYNLRB1, DYSF, DPP7, HSD17B8, COX6B1, DCTN1, EDF1, EMD, PREB, PFDN1, COA6, SWAP70, DDB1, NDUFC2, CHP1, STUB1, SRI, SLC27A1, PRKAG1, LDB3, MRPL49, SSBP1, USP15, POR, PDLIM3, PSMD3, AMPD1, ST13, DCUN1D2, KLHL41, PFKP, ARL6IP5, TLN1, MRPL45, ILF3, STX12, PHB2, CORO6, LDHA, COQ5, COASY, ZNF318, SOD1, GYS1, UQCR11, PSMB4, ESYT1, DCXR, H3-3B, MRPS17, MRPL15, SERPING1, SUCLG1, EEF2K, PGM1, PFKL, PRELP, HADHB, GYG1, APOL2, H4C2, DSG1, MCCC2, PALLD, CAMKV, TNPO1, OPLAH, ITIH2, SNRNP200, EARS2, CPT1B, RBM39, SORBS1, MYOZ1, EIF2S1, HNRNPA0, ARHGDIB, NDUFB1, NIBAN2, ILK, NDUFA7, H4C16, PDHX, CARS1, SLC4A1, AOC3, NACA, MYL1, COA3, VDAC3, GMPPB, TRDN, PTRH2, PPIB, DSC1, MFAP4, IDH3G, SYAP1, CS, SUGT1, ERC1, UQCC1, ANP32E, STAT3, TSG101, TNS1, ACTC1, NEDD8, MGST2, TMT1A, UFD1, SGCG, APOC1, SUN1, RNPEP, ATP5F1C, RTCB, NPM1, PCBD2, NOS1, PHIP, PYGB, LPIN1, RPS27, DDRGK1, STIM1, RAB2A, SHMT1, NDUFS6, FARSB, COX5B, KARS1, SYNJ2BP, NUDT21, LMCD1, PRKAR1A, RTN2, EHD1, ACADSB, EWSR1, PSMC2, LAMTOR1, KIF5B, BAG3, PDP1, CA3, CFL1, COPS7A, TARDBP, GBE1, JUP, EIF3D, ALDH7A1, MRPS14, SNX6, SKP1, PRPF8, ENG, RPS21, HEXB, PSMB3, CARM1, PPP1R12A, DYNC1I2, ARPC2, COQ8A, MYBPH, LRG1, MYOZ3, PSMD8, DHRS4, TMEM11, MYL12B, GOLGA4, CPS1, SIRT3, AUH, SLC25A11, MOGS, ECHDC1, MPDU1, PSMC1, PSMD6, AIMP2, DHX15, FABP5, HLA-B, ACADVL, ACAT1, DMD, GGCT, NSFL1C, SNRPA1, RPS5, FILIP1L, IBA57, PDLIM7, VDAC1, RPLP0, SVIL, POSTN, TFAM, BCAP29, HSD17B12, SCAPER, APOD, ACOT2, CSNK1A1, LGALS3BP, DECR1, TFB2M, FBLN2, ACSL3, SLC25A12, REEP5, PTBP1, RPS11, COX4I1, TXN2, RBP1, PFDN5, CYC1, PDCD6, UBQLN1, TUBB, RPLP2, CALML3, H4C6, EIF2S2, SERPINB6, C4A, SESN1, PADI2, NIBAN1, NEXN, SRSF3, LMNB2, SUPV3L1, PLOD1, APCS, CAPG, ABHD14B, COQ3, HNRNPAB, APOE, SPTAN1, TMEM143, H4C15, SCPEP1, SRP9, DDOST, USP48, CSRP1, SMTNL1, CTSD, GPT, PARVB, ACO2, CAMK2A, SPATA20, GSR, TRIM63, MRPS22, TTLL12, CAV1, CARD19, XRCC6, NIT2, LRPAP1, COXFA4, PRKCQ, SNTB1, COX17, NNT, OTUB1, PSMD11, CDC42, PTGES3L-AARSD1, TMED9, GLUD1, PRTN3, NOMO3, RNH1, RPL35, ACAD9, COPB1, HMGB2, LMNA, FGA, COPS2, DLAT, SET, CNDP2, SYNCRIP, RAB10, RPS3A, DAP3, ATP2A3, LYPLA1, EIF1, SCFD2, ENO3, RTN3, TMPO, ASB2, AK3, PAFAH1B1, AP2B1, PRKRA, KRT6C, PBXIP1, PLAA, GSS, PSMB2, ACHE, SLC35A4, CP, POTEF, HMGCL, PPP3CB, ATP5F1A, MAPRE2, PELO, UBE2L3, HRC, IDH1, TUFM, EHBP1L1, GPD1, TUBA1B, RPL12, SMYD1, DUSP29, ACTN1, PRDX6, STRN3, NEB, CSDE1, GUF1, RPS24, ABCF1, EHD2, MT-ATP8, NDUFB3, MYL11, DYNC1LI1, MYO9B, ACADM, ACTBL2, SGSH, H4C13, PPA1, PSMB5, ATPAF1, LMOD2, SSR4, SQOR, HIBCH, NT5C3A, APOA4, CAND2, PGK2, CDC5L, AKAP1, GNAS, TRMT10C, SYNPO2L, ADIPOQ, SCYL2, PRDX3, SERPINA1, TNNC1, ACP1, COL3A1, DSP, DNAJA4, PCYT1A, IDE, BCS1L, GLOD4, DDX3Y, NOP58, MT-CO2, ALDH3A2, NEU3, ADPRS, PGM2, HDLBP, H4C8, SPTA1, SYNM, LNPK, FLNA, CAST, BST2, ART3, CNP, ATP5MF, ARL8B, LAMA2, ATP5ME, CAMK2G, VIM, GAA, MAN2A2, DNAJA2, SUCLG2, MYOM2, DDX6, CAB39, LDAF1, PSMD1, PRDX4, GNAI2, C10orf71, PAICS, RPL18A, NIF3L1, NID2, TPM3, HSPA1A, PRKAB2, SLC2A4, PERM1, AKR1C2, ABHD5, MMUT, FAHD1, DCAF7, FHOD1, ACTN4, FITM1, PRXL2A, NDUFA10, VKORC1L1, ARHGAP1, PSMB6, SPTBN1, PSMA4, AGL, SMIM20, LIMS1, TMEM205, SNX2, PLP2, MRPL17, UQCC2, BLVRB, GRHPR, C3, COPS8, STT3B, UGP2, CCDC124, LSMEM1, FARSA, RGN, AKR1C3, KNG1, KRT14, YWHAG, TSFM, FXR1, NSF, MRPL40, ALDH1A1, ATP2A1, MRPL39, NAP1L4, PHB1, ABLIM1, ACTA1, CAPZB, RPS18, CUL2, STBD1, RAB5C, ATP6V1A, RBM8A, MSN, SDR39U1, PRUNE1, KRT2, PRPSAP1, RTRAF, PRDX5, MGST3, DNAJB6, NEK9, SRSF7, CAP2, SYNPO2, S100A14, TCP1, NDUFS2, CPNE1, HADH, ABLIM2, MACROD1, ANXA2, H4C11, UBE2N, COL5A3, ACTR3, KHDRBS1, ZC3H8, ANXA11, HRAS, BGN, SMTNL2, DCAF8, MAP4, SIRT5, UBR3, SURF4, RPS15A, KPNA1, CPT2, MBNL1, PGM5, MRPL37, CLTB, HSPA9, SEPTIN7, PABPN1, EIF4A1, NT5C1A, KRT71, S100A11, LMAN1, RPL24, SNAPIN, STX7, AIMP1, LSM8, HNRNPA3, MRPL38, PPA2, H4C12, RPS12, PCCA, USP9X, STX4, ALB, MECP2, SOD2, CRYZ, HNRNPU, VASP, CALCOCO1, HNRNPC, ACLY, LRRC59, CAVIN1, UFL1, GSPT1, CFB, HSPB7, SBSN, NAXD, SPPL2A, CAMK2D, PALMD, CCT5, NUP93, SLC44A2, ARHGDIA, TMEM14C, LRRC20, DCTN2, CCT2, DPT, KRT16, RAD23B, HOMER2, KRT1, LNPEP, CA1, ABCD3, YWHAB, MT-ND2, TMOD1, HRG, COL15A1, DDX3X, HSPB8, MDH1, NFU1, TIMM44, HSP90B1, PIGS, UQCRQ, CBR4, EIF2S3, PLEC, TMEM38A, EIF3B, TSN, NIPSNAP3A, PGAM2, RAB14, CFL2, LYZ, SCCPDH, TPM1, BTF3, SIAE, DEFA1B, PLIN4, TPP1, ALDH5A1, HHATL, PPP2R5A, TMCO1, MRPS34, GSTM1, TINAGL1, XRCC5, H1-2, MLIP, EIF3M, HINT3, FSD2, IARS2, ATP5F1D, MRPL21, NDUFB5, CISD2, MYH14, TNNT1, RAB5B, ATP1A1, TXNDC12, ARPC4, COMMD3, NIPSNAP2, CCT7, DNPEP, VPS35, TUBA8, VPS13D, UBE2D3, LRRC39, LDHD, HPRT1, VAPA, PSMD4, USP5, DLST, MRPS16, PCBP1, UNC45B, COL4A1, FXYD1, APIP, ITIH4, RPL35A, ECHDC3, TNNT3, DCAF6, PGRMC2, NDUFS8, BSG, WDR77, GLUL, COL6A2
Column: 125_2025_6436_MOESM2_ESM.xlsx-supplementary_table-Gene_name

Paper: PMC12245971
